Paper: PMC6949271 (part 2 of 3)
Gene lists read by software from the paper's tables and supplementary files (Rummagene). Names were converted to human gene symbols, whatever the organism studied; row order is not kept.

Column: 41467_2019_13981_MOESM4_ESM.xlsx-TOPBP1-Unnamed_3; 41467_2019_13981_MOESM4_ESM.xlsx-TOPBP1-Unnamed_6; 41467_2019_13981_MOESM4_ESM.xlsx-TOPBP1-Unnamed_9
Caption: Downregulation of TOPBP**1**  Supplementary Data 1
Genes (2372): AAMDC AAMP AARS1 AARS2 AASDHPPT AASS ABCC9 ABCD3 ABCE1 ABCF1 ABCF2 ABHD10 ABHD16A ABI1 ABI2 ABRACL ABT1 ACACA ACAD9 ACADSB ACADVL ACAT1 ACAT2 ACBD3 ACIN1 ACLY ACOT13 ACOT7 ACOT8 ACOT9 ACOX1 ACP1 ACP6 ACSF3 ACTC1 ACTG1 ACTL6A ACTN1 ACTN4 ACTR1A ACTR1B ACTR2 ACTR3 ACTR5 ACYP2 ADA ADAR ADD1 ADGRG4 ADI1 ADO ADRM1 ADSL ADSS2 AFDN AFF4 AFG2A AFG3L2 AGAP3 AGK AGL AGPS AGTPBP1 AHCY AHCYL1 AHNAK AHSA1 AIFM1 AIMP1 AIMP2 AK2 AKAP12 AKAP13 AKAP17A AKAP8 AKAP8L AKR1B1 AKR7A2 ALAS1 ALDH16A1 ALDH18A1 ALDH1B1 ALDH2 ALDH6A1 ALDH7A1 ALDH9A1 ALDOA ALKBH4 ALKBH5 ALOXE3 ALYREF AMOT AMPD2 ANKHD1 ANKRD17 ANKRD26 ANKRD28 ANKRD55 ANKZF1 ANLN ANP32A ANP32B ANP32E ANTXR1 ANXA11 ANXA2 ANXA5 AP1B1 AP1G1 AP1M1 AP2A1 AP2A2 AP2B1 AP2M1 AP3B1 AP3D1 AP3M1 AP3S1 AP3S2 APEX1 API5 APIP APOBEC3C ARCN1 ARF1 ARF4 ARF5 ARFIP2 ARG1 ARHGAP10 ARHGAP5 ARHGDIA ARHGEF2 ARL1 ARL6IP4 ARMC6 ARMC8 ARPC1A ARPC2 ARPC3 ARPC4-TTLL3 ARPC5 ARPC5L ARRB1 ARRB2 AS3MT ASB6 ASCC1 ASCC2 ASCC3 ASF1A ASH2L ASMTL ASNS ASNSD1 ASPH ASPRV1 ASRGL1 ASS1 ATAD3A ATAD3B ATG7 ATIC ATOX1 ATP1A1 ATP1B3 ATP2A2 ATP5F1A ATP5F1B ATP5F1C ATP5F1D ATP5IF1 ATP5ME ATP5MG ATP5MK ATP5PB ATP5PD ATP5PF ATP5PO ATP6V0C ATP6V1A ATP6V1B2 ATP6V1E1 ATXN10 ATXN2 ATXN2L AUP1 AURKA AURKB AZGP1 B2M BABAM1 BAG2 BAIAP2 BAIAP2L1 BANF1 BAP1 BARD1 BAZ1B BBS1 BBS2 BBS5 BBS7 BBS9 BBX BCAP31 BCAS2 BCCIP BCLAF1 BCR BLM BLMH BLOC1S5 BLTP3A BMS1 BOD1L1 BOLA1 BOLA2 BOLA3 BOP1 BPI BPNT1 BRAP BRCA1 BRCC3 BRD9 BRIP1 BRIX1 BRK1 BSG BTF3 BUB3 BYSL BZW2 C11orf58 C12orf43 C17orf75 C19orf44 C1D C1QBP C1orf122 C1orf35 C3orf38 C8orf33 C8orf82 C9orf40 C9orf78 CA2 CA8 CACYBP CAD CALD1 CALM2 CALML5 CALR CALU CAMK2D CAMK2G CAMSAP2 CAND1 CANX CAPN1 CAPN2 CAPNS1 CAPRIN1 CAPS2 CAPZA1 CAPZA2 CAPZB CARHSP1 CARM1 CARMIL1 CARNMT1 CARS1 CASC3 CASP14 CASP3 CASP6 CASP9 CAT CBR1 CBR4 CBS CBX3 CBX5 CCAR1 CCAR2 CCDC12 CCDC124 CCDC25 CCDC47 CCDC59 CCDC6 CCDC88A CCDC88C CCDC92 CCL20 CCNB1 CCNK CCNT1 CCS CCT2 CCT3 CCT4 CCT5 CCT6A CCT7 CCT8 CCZ1 CD2AP CD2BP2 CD99 CDC123 CDC20 CDC23 CDC37 CDC42 CDC42BPB CDC45 CDC5L CDC73 CDIPT CDK11A CDK13 CDK2 CDK4 CDK5 CDK9 CDKN2A CELF4 CENPM CEP170 CEP43 CETN2 CETN3 CFAP20 CFL1 CFL2 CGGBP1 CHCHD2 CHCHD3 CHD1 CHD4 CHEK1 CHERP CHLSN CHMP1A CHORDC1 CHTOP CHUK CIAO1 CIAO2B CIAPIN1 CIMIP6 CIP2A CIRBP CISD1 CISD2 CKAP2 CKAP4 CKAP5 CKB CKMT1A CKS1B CLASP2 CLIC1 CLN6 CLP1 CLPB CLPX CLTA CLTB CLTC CLUH CMAS CMBL CMC1 CMC4 CMSS1 CMTR1 CNBP CNN3 CNOT1 CNOT10 CNOT11 CNOT2 CNOT3 CNOT9 CNP COA7 COASY COLGALT1 COMMD2 COMMD4 COPA COPB1 COPB2 COPE COPG1 COPS2 COPS3 COPS4 COPS5 COPS6 COPS7B COPS8 COQ8A CORO1C COX17 COX4I1 COX7B COXFA4 CPA4 CPNE3 CPOX CPS1 CPSF3 CPSF6 CPSF7 CPVL CREBBP CRKL CRYAB CS CSDE1 CSE1L CSK CSNK1E CSNK2A1 CSNK2A2 CSNK2B CSRP2 CSTA CSTB CSTF2 CTBP1 CTBP2 CTCF CTH CTNND1 CTPS1 CTPS2 CTR9 CTSD CTTN CUL1 CUL3 CUL4B CUL5 CUL7 CWC22 CWF19L1 CWF19L2 CYB5R3 CYC1 CYFIP2 CYRIB DAP3 DARS1 DARS2 DAXX DBI DBNL DBR1 DCAF1 DCAF16 DCAF7 DCD DCP1A DCPS DCTD DCTN1 DCTN2 DCTN3 DCTN6 DCTPP1 DCUN1D5 DCXR DDA1 DDB1 DDOST DDT DDX1 DDX17 DDX18 DDX19A DDX20 DDX21 DDX23 DDX24 DDX27 DDX31 DDX39A DDX39B DDX3X DDX41 DDX46 DDX47 DDX49 DDX5 DDX50 DDX52 DDX54 DDX55 DDX59 DDX6 DECR1 DECR2 DEFA3 DEGS1 DEK DENR DERA DFFA DHX15 DHX29 DHX30 DHX36 DHX37 DHX57 DHX9 DIABLO DIAPH1 DICER1 DIDO1 DIMT1 DIS3 DKC1 DLAT DLD DLST DMAP1 DMD DNAAF10 DNAH3 DNAH5 DNAH6 DNAJA1 DNAJA2 DNAJA3 DNAJB1 DNAJB11 DNAJB6 DNAJC1 DNAJC10 DNAJC19 DNAJC2 DNAJC7 DNAJC8 DNAJC9 DNMT1 DNPEP DOCK11 DOCK7 DPM1 DPYSL2 DPYSL5 DRC7 DRG1 DSC1 DSG1 DSP DSTN DTYMK DUSP3 DUT DYNC1H1 DYNC1I1 DYNC1I2 DYNC1LI1 DYNC1LI2 DYNC2I1 DYNC2I2 DYNC2LI1 DYNLL1 DYNLL2 DYNLRB1 DYNLT1 EARS2 EBNA1BP2 EBP ECH1 ECHDC1 ECHS1 ECI2 ECPAS EDC3 EDC4 EDF1 EEF1A1 EEF1B2 EEF1D EEF1E1 EEF1G EEF2 EEFSEC EFTUD2 EGLN1 EHD1 EIF1 EIF1AD EIF1AX EIF2A EIF2AK2 EIF2B1 EIF2B2 EIF2B3 EIF2B4 EIF2D EIF2S1 EIF2S2 EIF2S3 EIF3A EIF3B EIF3C EIF3D EIF3E EIF3F EIF3G EIF3H EIF3I EIF3J EIF3K EIF3L EIF3M EIF4A1 EIF4A3 EIF4B EIF4E EIF4E2 EIF4EBP1 EIF4G1 EIF4G2 EIF4G3 EIF4H EIF5 EIF5A EIF5B EIF6 ELAC2 ELAVL1 ELOA ELOB ELOC ELP1 ELP2 ELP3 EMC2 EMD EML4 ENAH ENO1 ENSA ENY2 EPRS1 EPS15L1 ERC1 ERCC3 ERH ERI3 ERLIN1 ERLIN2 ERP44 ESD ESYT2 ETF1 ETFA EWSR1 EXD2 EXOC1 EXOC2 EXOC3 EXOC4 EXOC5 EXOC6B EXOC7 EXOSC1 EXOSC10 EXOSC2 EXOSC3 EXOSC4 EXOSC5 EXOSC6 EXOSC7 EXOSC8 EXOSC9 EZR FABP5 FAF2 FAH FAHD1 FAHD2A FAM120A FAM120B FAM168B FAM50A FAM91A1 FAR1 FARSA FARSB FASN FAU FBL FBLL1 FBXO21 FBXO22 FBXO3 FBXO31 FBXW11 FDPS FEN1 FERMT2 FGA FGB FHL1 FHL3 FIP1L1 FIS1 FKBP1A FKBP3 FKBP4 FKBP7 FKBP8 FLAD1 FLII FLNA FLNB FLOT1 FLOT2 FLYWCH2 FMR1 FN3KRP FNTA FOXK1 FPR2 FRG1 FRYL FSCN1 FSD1 FTO FTSJ3 FUBP1 FUBP3 FUS FXR1 FXR2 G3BP1 G3BP2 G6PD GADD45GIP1 GALK1 GANAB GAPDH GAPVD1 GAR1 GART GATD3 GCAT GCDH GCLM GCN1 GDI2 GEMIN2 GEMIN4 GEMIN5 GEMIN6 GFPT1 GGCT GGH GID4 GID8 GIGYF2 GINS1 GINS2 GINS3 GINS4 GLDC GLO1 GLRX GLRX3 GLUD1 GLUL GMDS GMPPA GMPPB GMPS GNB1L GNB2 GNE GNL2 GNL3 GNL3L GNPNAT1 GOLGA2 GOLGA4 GOT2 GPATCH11 GPATCH4 GPATCH8 GPHN GPI GPKOW GPN1 GPRASP2 GPS1 GPX1 GPX4 GRB10 GRB2 GRHPR GRK6 GRPEL1 GRSF1 GRWD1 GSDMA GSK3B GSPT1 GSR GSTA5 GSTM2 GSTM3 GSTP1 GTF2B GTF2F1 GTF2H1 GTF2H2C GTF2H3 GTF2H4 GTF2H5 GTF2I GTF3C1 GTF3C2 GTF3C3 GTF3C4 GTF3C5 GTPBP1 GTPBP4 GTPBP6 GYS1 H1-0 H1-10 H1-2 H1-3 H1-4 H2AC14 H2AC20 H2AC21 H2AZ2 H3-3B H4C1 HACD2 HACD3 HACL1 HADHA HADHB HAGH HARS1 HAT1 HAUS4 HAUS6 HAX1 HBA1 HBB HBS1L HCFC1 HDAC1 HDAC2 HDAC6 HDAC8 HDGF HDGFL2 HDHD2 HDHD5 HDLBP HEATR3 HELLS HERC5 HEXIM1 HIGD1A HINT1 HIVEP3 HK1 HK2 HM13 HMCES HMGB1 HMGB2 HMGB3 HMGCL HMGCS1 HMGN3 HMMR HNRNPA0 HNRNPA1 HNRNPA2B1 HNRNPA3 HNRNPAB HNRNPC HNRNPD HNRNPDL HNRNPF HNRNPH1 HNRNPH2 HNRNPH3 HNRNPK HNRNPL HNRNPLL HNRNPM HNRNPR HNRNPU HNRNPUL1 HPRT1 HSBP1 HSD17B10 HSD17B12 HSD17B4 HSD17B8 HSDL2 HSP90AA1 HSP90AB1 HSP90B1 HSPA14 HSPA1B HSPA4 HSPA4L HSPA5 HSPA6 HSPA8 HSPA9 HSPB1 HSPBP1 HSPD1 HSPE1 HSPE1-MOB4 HSPH1 HTATSF1 HUS1 HUWE1 HYPK IAH1 IARS1 IBA57 ICMT IDE IDH2 IDH3A IDH3B IDI1 IFT74 IGBP1 IGF2BP1 IGF2BP2 IGF2BP3 IK IKBKG ILF2 ILF3 ILKAP IMMT IMPA1 IMPDH2 INO80C INTS13 INTS14 IPO4 IPO5 IPO7 IPO9 IQGAP1 IRF2BP2 IRS4 ISOC1 ISOC2 ISY1 ISYNA1 ITGA1 ITPA IVNS1ABP JMJD6 JPT1 JUP KARS1 KAT8 KATNA1 KATNAL2 KATNB1 KCTD12 KCTD15 KCTD6 KCTD7 KDM1A KDM3B KDM5A KHDRBS1 KHSRP KIF11 KIF13B KIF14 KIF1B KIF21A KIF23 KIF2A KIF2C KIF4A KIF5B KIN KLC2 KLF16 KLHL7 KMT5C KNOP1 KPLCE KPNA1 KPNA2 KPNA3 KPNA4 KPNB1 KPRP KRI1 KRR1 KTN1 LACTB LAMC2 LAMP1 LAMTOR5 LANCL1 LANCL2 LAP3 LARP1 LARP4 LARP4B LARP7 LARS1 LAS1L LBR LCMT2 LCN2 LDHA LDHB LETM1 LGALS7 LHX9 LIMS1 LIN28B LIN7C LLPH LMAN1 LMNA LRIG1 LRPPRC LRRC23 LRRC40 LRRC47 LRRC59 LRRFIP1 LRRK1 LSM12 LSM14A LSM2 LSM3 LSM5 LSM6 LSM7 LTV1 LUC7L LUC7L2 LUC7L3 LY75 LYAR LYPLA1 LYPLA2 LYPLAL1 LYRM4 MAD2L1 MAEA MAGEB5 MAGED1 MAGED2 MAGOHB MAP1B MAP1S MAP2K1 MAP2K3 MAP4 MAP4K4 MAP7 MAP7D1 MAP7D3 MAPK1 MAPK10 MAPK14 MAPK1IP1L MAPK3 MAPKAPK3 MAPRE1 MAPRE2 MARCKS MARCKSL1 MARK4 MAT2A MAT2B MATR3 MAZ MBNL1 MCCC2 MCM2 MCM3 MCM4 MCM5 MCM6 MCM7 MCMBP MCRIP1 MCRS1 MCTS1 MDH1 MDH2 MDN1 ME2 MED1 MED16 MED18 MED20 MED22 MED24 MED9 MELK MEMO1 MEPCE METAP2 METTL13 METTL2A METTL2B METTL6 MID1 MIF MKI67 MKLN1 MLLT11 MMAB MMS19 MORF4L2 MOV10 MPHOSPH10 MPHOSPH6 MPP2 MRE11 MRPL11 MRPL12 MRPL14 MRPL17 MRPL19 MRPL20 MRPL21 MRPL22 MRPL23 MRPL24 MRPL30 MRPL37 MRPL38 MRPL39 MRPL4 MRPL43 MRPL44 MRPL45 MRPL46 MRPL47 MRPL49 MRPL53 MRPL54 MRPS10 MRPS12 MRPS14 MRPS15 MRPS16 MRPS17 MRPS18B MRPS2 MRPS21 MRPS22 MRPS23 MRPS25 MRPS26 MRPS27 MRPS28 MRPS30 MRPS31 MRPS34 MRPS35 MRPS5 MRPS6 MRPS7 MRPS9 MRTO4 MSH2 MSH6 MSN MSRB1 MSRB2 MT-ATP6 MT-ATP8 MT-CO2 MTA2 MTAP MTDH MTHFD1 MTHFD1L MTHFD2 MTHFD2L MTOR MTPAP MTPN MTREX MVB12A MVD MYBBP1A MYCBP MYD88 MYH10 MYH9 MYL1 MYL12A MYL6 MYLK MYLK2 MYO7B NAA10 NAA15 NAA25 NAA30 NAA50 NABP2 NACA NADK2 NAE1 NAF1 NAMPT NAP1L1 NAP1L4 NARF NARS1 NASP NAT10 NAV2 NAXE NBN NCAPD2 NCAPD3 NCAPG NCAPG2 NCAPH NCBP1 NCBP2 NCCRP1 NCKAP1 NDUFA12 NDUFA13 NDUFA5 NDUFA6 NDUFA7 NDUFA8 NDUFAB1 NDUFAF3 NDUFAF4 NDUFB4 NDUFB9 NDUFS1 NDUFS2 NDUFS3 NDUFS6 NDUFS7 NDUFS8 NEDD8 NEK6 NEK9 NELFA NELFB NEMF NFKBIL1 NFS1 NFU1 NHERF2 NHP2 NIP7 NIPSNAP1 NIT1 NKAP NKRF NLE1 NME1 NME1-NME2 NME4 NMT1 NOB1 NOL7 NOL9 NOLC1 NOM1 NONO NOP10 NOP16 NOP2 NOP56 NOP58 NOP9 NOSIP NPEPPS NPM1 NPM3 NRN1L NSF NSL1 NSMCE1 NSMCE2 NSMCE3 NSMCE4A NSUN2 NT5DC1 NTMT1 NTPCR NTRK3 NUBP2 NUBPL NUCKS1 NUCLEOLIN NUDC NUDCD1 NUDT11 NUDT15 NUDT16L1 NUDT21 NUDT5 NUFIP2 NUMB NUP153 NUP155 NUP50 NUP93 NUSAP1 NVL NXN OAT ODR4 OGDH OGT OLA1 OPA1 OSGEP OTUB1 OTUD4 OTUD6B OXSR1 P4HB PA2G4 PAAF1 PABPC1 PABPC4 PABPN1 PACSIN3 PAF1 PAICS PAIP1 PAK1IP1 PALLD PANK4 PAPSS1 PARD3 PARK7 PARP1 PATL1 PATZ1 PAWR PBDC1 PCBP1 PCBP2 PCCB PCF11 PCID2 PCMT1 PCNA PCNP PCYT1A PDAP1 PDCD10 PDCD11 PDCD2 PDCD2L PDCD4 PDCD5 PDCD6 PDCD6IP PDE12 PDE6C PDHA1 PDHB PDIA3 PDIA4 PDIA6 PDK1 PDK2 PDK3 PDXK PDXP PEBP1 PEDS1-UBE2V1 PEF1 PELO PELP1 PEPD PES1 PEX14 PFAS PFDN1 PFDN2 PFDN4 PFDN5 PFDN6 PFKFB3 PFKL PFKM PFKP PFN1 PFN2 PGAM1 PGAM5 PGD PGK1 PGLS PGM3 PGP PGRMC1 PHAX PHB1 PHB2 PHF5A PHF6 PHF8 PHGDH PI4KA PIH1D1 PIK3C2A PIN1 PIN4 PINX1 PIP4K2A PIP4K2B PIP4K2C PIP5K1A PITHD1 PITPNA PITPNB PITRM1 PKD2L2 PKM PKN2 PKP1 PKP2 PLCG1 PLCL1 PLEC PLK1 PLOD2 PLP1 PLPBP PLRG1 PLS3 PM20D2 PMPCA PMPCB PNN PNP PNPO POF1B POLA1 POLA2 POLD1 POLD2 POLD3 POLDIP2 POLDIP3 POLE3 POLE4 POLR1A POLR1B POLR1C POLR1D POLR1E POLR1G POLR2E POLR2F POLR2H POLR2K POLR2L POLR3A POLR3E POLR3K POLRMT POP1 POP4 POP7 PPA1 PPA2 PPAN-P2RY11 PPAT PPFIA1 PPIA PPIAL4D PPIB PPIF PPIG PPIH PPIL1 PPIL4 PPM1F PPM1G PPME1 PPP1CA PPP1CB PPP1CC PPP1R10 PPP1R12A PPP1R2 PPP2CB PPP2R1A PPP2R2A PPP2R5D PPP4C PPP4R3A PPP5C PPP6C PPP6R1 PPP6R3 PRC1 PRCC PRDX1 PRDX2 PRDX3 PRDX4 PRDX5 PRDX6 PRIM1 PRIM2 PRKAB1 PRKAG1 PRKAR1A PRKAR2A PRKCI PRKCSH PRKDC PRKRA PRMT1 PRMT3 PRMT5 PRPF18 PRPF19 PRPF3 PRPF31 PRPF38B PRPF4 PRPF40A PRPF6 PRPF8 PRPS1 PRPS2 PRPSAP1 PRPSAP2 PRRC2A PRRC2C PRTFDC1 PSAT1 PSIP1 PSMA1 PSMA2 PSMA3 PSMA4 PSMA5 PSMA6 PSMA7 PSMB1 PSMB2 PSMB3 PSMB4 PSMB5 PSMB6 PSMB7 PSMC1 PSMC2 PSMC3 PSMC3IP PSMC4 PSMC5 PSMC6 PSMD1 PSMD10 PSMD11 PSMD12 PSMD13 PSMD14 PSMD2 PSMD3 PSMD4 PSMD6 PSMD7 PSMD8 PSME1 PSME2 PSME3 PSME3IP1 PSMF1 PSMG3 PSPC1 PTBP1 PTCD3 PTER PTGES3 PTK2 PTMA PTMS PTPN11 PTPN21 PTPN6 PTRH2 PUF60 PUM1 PUM2 PURA PWP1 PWP2 PYCR1 PYCR2 PYCR3 PYGL PYM1 QKI RAB11A RAB11FIP1 RAB11FIP2 RAB11FIP5 RAB14 RAB18 RAB1B RAB34 RAB5C RAB6B RABEPK RABGGTB RABL6 RACGAP1 RACK1 RAD1 RAD17 RAD23B RAD50 RAD51 RAD9A RAE1 RAF1 RAI14 RALY RAN RANBP1 RANBP10 RANBP2 RANBP3 RANBP9 RANGAP1 RAPGEF6 RARS1 RAVER1 RBBP4 RBBP5 RBBP6 RBBP7 RBFOX2 RBM14 RBM17 RBM22 RBM25 RBM26 RBM28 RBM3 RBM33 RBM34 RBM39 RBM4 RBM8A RBMX RBPJ RBX1 RCBTB2 RCC1 RCC2 RCCD1 RCL1 RCN1 RCN2 RCOR3 RDX RECQL REPIN1 REPS1 RFC1 RFC2 RFC3 RFC4 RFC5 RHOA RHOT2 RIOK1 RIOK2 RIOX2 RMI2 RMND5A RMP64 RNASEH2A RNF114 RNF126 RNF138 RNF2 RNF20 RNF40 RNH1 RNPEP RNPS1 RO60 ROCK1 ROCK2 RPA1 RPA2 RPA3 RPAP3 RPF2 RPIA RPL10 RPL10A RPL11 RPL12 RPL13 RPL13A RPL14 RPL15 RPL17 RPL18 RPL18A RPL19 RPL21 RPL22 RPL23 RPL23A RPL24 RPL26 RPL26L1 RPL27 RPL27A RPL28 RPL29 RPL3 RPL30 RPL31 RPL32 RPL34 RPL35 RPL35A RPL36 RPL36A RPL36AL RPL37 RPL37A RPL38 RPL3L RPL4 RPL5 RPL6 RPL7 RPL7A RPL8 RPL9 RPLP0 RPLP1 RPLP2 RPN1 RPN2 RPP14 RPP25 RPP30 RPP40 RPRD1A RPS10 RPS11 RPS12 RPS13 RPS14 RPS15 RPS15A RPS16 RPS17 RPS18 RPS19 RPS2 RPS20 RPS21 RPS23 RPS24 RPS25 RPS26 RPS27 RPS27A RPS27L RPS28 RPS29 RPS3 RPS3A RPS4X RPS5 RPS6 RPS7 RPS8 RPS9 RPSA RRBP1 RRM1 RRM2 RRM2B RRP1 RRP12 RRP15 RRP1B RRP9 RRS1 RSBN1L RSL1D1 RSPH6A RTCA RTCB RTF1 RTF2 RTN1 RTRAF RTTN RUFY1 RUVBL1 RUVBL2 RWDD2B S100A10 S100A11 S100A14 S100A16 S100A7 S100A8 S100A9 SACS SAE1 SAFB SAMHD1 SAMM50 SAP130 SAP18 SAR1A SARNP SARS2 SART1 SART3 SBDS SBSN SCAF1 SCAF8 SCLY SCO1 SCO2 SDE2 SDF2L1 SDF4 SDHA SDHB SEC13 SEC16A SEC23A SEC23B SEC23IP SEC24B SEC24C SEC31A SEC61A1 SEC61B SEC62 SECISBP2 SEH1L SELE SEMG1 SEMG2 SERBP1 SERF2 SERPINA12 SERPINB1 SERPINB12 SERPINB3 SERPINB6 SERPINH1 SET SF1 SF3A1 SF3A2 SF3A3 SF3B1 SF3B2 SF3B3 SF3B4 SF3B5 SF3B6 SFN SFPQ SFXN1 SGF29 SH3GL1 SH3PXD2B SHMT1 SHMT2 SIAH1 SIN3A SIRT1 SIRT5 SKIC8 SKP1 SLAIN1 SLC16A1 SLC1A5 SLC25A1 SLC25A11 SLC25A13 SLC25A22 SLC25A3 SLC25A4 SLC25A5 SLC25A6 SLC3A2 SLC4A1AP SLC5A7 SLIRP SLMAP SLX9 SMAD2 SMAD3 SMAP1 SMARCA5 SMARCC1 SMC1A SMC1B SMC2 SMC3 SMC4 SMC5 SMC6 SMCHD1 SMN1 SMNDC1 SMU1 SMYD5 SNAPIN SND1 SNRNP200 SNRNP40 SNRNP70 SNRPA SNRPA1 SNRPB2 SNRPC SNRPD1 SNRPD2 SNRPD3 SNRPE SNRPF SNRPG SNRPN SNU13 SNW1 SNX1 SNX18 SNX2 SNX27 SNX32 SNX4 SNX5 SNX6 SNX9 SOD1 SON SOS1 SPAG7 SPAST SPATA7 SPATS2L SPC24 SPC25 SPR SPRYD4 SPTAN1 SPTBN1 SPTBN2 SPTLC1 SPTY2D1 SRBD1 SREK1 SRM SRP14 SRP19 SRP54 SRP68 SRP72 SRP9 SRPK1 SRPK2 SRPRA SRPRB SRRM1 SRRM2 SRRT SRSF1 SRSF10 SRSF11 SRSF2 SRSF3 SRSF4 SRSF5 SRSF6 SRSF7 SRSF9 SSB SSBP1 SSR1 SSR2 SSR4 SSRP1 ST13 STAG2 STARD7 STAU1 STEEP1 STIP1 STK25 STK39 STK4 STMN1 STMN2 STOML2 STRAP STRN STRN3 STRN4 STT3A STT3B STUB1 SUB1 SUCLA2 SUCLG1 SUCLG2 SUGT1 SUMO2 SUPT16H SUPT7L SURF6 SYAP1 SYCE1 SYNCRIP TACC3 TACO1 TADA1 TADA3 TAF15 TAF6L TAF9 TAGLN2 TALDO1 TAOK2 TARBP2 TARDBP TARS1 TARS2 TBC1D15 TBC1D4 TBCA TBCB TBCC TBL1XR1 TBL2 TBL3 TCAF1 TCEA1 TCEAL4 TCERG1 TCF25 TCOF1 TCP1 TDP2 TECR TERF2 TERF2IP TEX10 TFAM TFB1M TFB2M TFCP2 TFG TFIP11 TFRC TGM3 THOC2 THOC3 THOC7 THRAP3 THYN1 TIGAR TIMM13 TIMM17A TIMM23 TIMM50 TIMM8B TIPRL TK1 TKFC TKT TLE3 TLN1 TMA16 TMA7 TMED2 TMED9 TMEM263 TMEM33 TMLHE TMOD3 TMPO TMSB10 TMSB4X TNIK TNPO1 TOE1 TOMM20 TOMM34 TOP1 TOPBP1 TP53 TP53BP1 TPI1 TPM4 TPP1 TPR TPRKB TPT1 TPX2 TRA2A TRA2B TRAF2 TRAF6 TRAM1 TRAP1 TRAPPC1 TRAPPC2L TRAPPC3 TRAPPC4 TRHDE TRIM25 TRIM28 TRIM65 TRIOBP TRIP12 TRIP13 TRIP4 TRIR TRMT10C TRMT112 TRMT1L TRMT2A TRMT6 TRMT61A TRPM3 TRPM7 TSEN34 TSG101 TSLIG3A TSLIG3B TSN TSNAX TSR1 TTC4 TTC8 TTLL12 TTN TUB TUBA1B TUBA1C TUBB TUBB2A TUBB3 TUBB4A TUBB4B TUBB6 TUBB8 TUBG1 TUFM TULP3 TUT7 TWF1 TWF2 TXLNA TXLNG TXN TXNDC5 TXNDC9 TXNL1 TXNRD1 U2AF1 U2AF2 U2SURP UACA UBA1 UBA3 UBA5 UBA52 UBA6 UBAP2 UBAP2L UBE2A UBE2C UBE2D1 UBE2D3 UBE2E1 UBE2G2 UBE2I UBE2L3 UBE2M UBE2N UBE2O UBE2S UBE2T UBLCP1 UBR5 UBTF UBXN1 UBXN7 UCHL1 UCHL5 UEVLD UFC1 UFSP2 UGDH UGGT1 UMPS UPF1 UPF2 UPF3B UPP1 UQCR10 UQCRC1 UQCRC2 URI1 USH1C USO1 USP1 USP10 USP16 USP24 USP28 USP34 USP42 USP5 USP7 USP9X UTP14A UTP18 UTS2 VAMP3 VAPA VAPB VARS1 VAT1 VBP1 VCP VCPIP1 VDAC1 VDAC2 VDAC3 VIM VPS26A VPS28 VPS29 VPS35 VPS37A VPS37B VPS37C VPS4A VPS52 VPS53 WARS1 WASF2 WASF3 WASL WDHD1 WDR11 WDR12 WDR18 WDR26 WDR3 WDR33 WDR36 WDR4 WDR43 WDR45B WDR48 WDR5 WDR6 WDR73 WDR77 WDR82 WNK1 WRAP53 WRNIP1 XPO1 XPOT XRCC5 XRCC6 XRN1 XRN2 YARS1 YARS2 YBX1 YBX3 YEATS4 YLPM1 YPEL5 YRDC YTHDC1 YTHDC2 YTHDF1 YTHDF2 YTHDF3 YWHAB YWHAE YWHAG YWHAH YWHAQ YWHAZ YY1 ZBTB11 ZC3H11A ZC3H13 ZC3H15 ZC3H4 ZC3H6 ZC3HAV1 ZC3HAV1L ZCCHC3 ZCCHC8 ZDHHC20 ZFC3H1 ZGPAT ZMAT2 ZMYM1 ZNF184 ZNF207 ZNF24 ZNF503 ZNF559 ZNF598 ZNF622 ZNF624 ZNF629 ZNF638 ZNF768 ZNF8 ZRANB2 ZSWIM4 ZYX

Column: 41467_2019_13981_MOESM4_ESM.xlsx-TOPBP1-Unnamed_12
Caption: Downregulation of TOPBP**1**  Supplementary Data 1
Genes (1023): AAMDC AARS1 AASDHPPT ABCD3 ABCE1 ABCF1 ABCF2 ABI1 ACACA ACADVL ACAT1 ACBD3 ACLY ACOT9 ACP1 ACP6 ACTC1 ACTG1 ACTN4 ACTR1A ACTR2 ACTR3 ADA ADI1 ADSL AHCY AHCYL1 AHNAK AHSA1 AIFM1 AIMP1 AIMP2 ALDH16A1 ALDH18A1 ALDH1B1 ALDH7A1 ALDOA ALKBH4 ALKBH5 ALYREF AMOT ANP32A ANP32B ANXA2 AP2B1 AP3B1 AP3D1 AP3M1 APOBEC3C ARF1 ARF4 ARHGDIA ARL1 ARPC2 ARPC3 ARPC4-TTLL3 ARPC5 ASNS ASRGL1 ATAD3A ATOX1 ATP1A1 ATP1B3 ATP5F1A ATP5F1B ATP5F1C ATP5F1D ATP5IF1 ATP5MG ATP5PB ATP5PD ATP5PO ATP6V1A ATXN2L BAG2 BAIAP2L1 BCAP31 BCLAF1 BLM BOLA2 BPNT1 BRCA1 BRIP1 BRIX1 BRK1 BTF3 BUB3 C11orf58 C1QBP C1orf35 C8orf33 CA2 CACYBP CAD CALM2 CALR CAMK2D CAND1 CANX CAPRIN1 CAPZA1 CAPZA2 CAPZB CARM1 CARS1 CBR1 CBS CBX3 CCAR2 CCDC124 CCNT1 CCT2 CCT3 CCT4 CCT5 CCT6A CCT7 CCT8 CCZ1 CD2AP CDC37 CDC42 CDK4 CDK5 CDKN2A CENPM CEP170 CFL1 CHERP CHLSN CHORDC1 CIAPIN1 CKAP4 CKAP5 CKB CKMT1A CLPB CLTA CLTC CMC1 CMC4 CMTR1 CNBP CNOT1 CNOT3 COASY COPA COPB1 COPB2 COPS2 COPS4 COPS5 COPS6 COX17 CPOX CPSF7 CRKL CSDE1 CSE1L CSNK2A1 CSNK2B CSRP2 CSTA CSTB CTH CTPS1 CTTN CUL1 CUL4B CUL5 CYC1 DAP3 DARS1 DARS2 DBNL DCAF7 DCTN1 DCTN2 DCTN6 DCTPP1 DDB1 DDOST DDX1 DDX17 DDX21 DDX39A DDX39B DDX3X DDX41 DDX5 DDX54 DDX55 DDX59 DDX6 DENR DHX15 DHX30 DHX36 DHX9 DICER1 DIS3 DLAT DLD DLST DNAJA1 DNAJA2 DNAJA3 DNAJB1 DNAJB6 DNAJC7 DNAJC8 DNPEP DPM1 DSP DSTN DUT DYNC1H1 DYNC1I2 DYNC1LI1 DYNC1LI2 DYNLL1 DYNLRB1 DYNLT1 EBNA1BP2 ECHS1 ECI2 EDF1 EEF1A1 EEF1B2 EEF1D EEF1E1 EEF1G EEF2 EFTUD2 EIF2AK2 EIF2B1 EIF2S1 EIF2S2 EIF2S3 EIF3A EIF3B EIF3C EIF3D EIF3E EIF3F EIF3G EIF3H EIF3I EIF3K EIF3L EIF3M EIF4A1 EIF4A3 EIF4B EIF4E EIF4E2 EIF4EBP1 EIF4G1 EIF4H EIF5A EIF5B EIF6 ELAVL1 ELOB ELOC ELP1 ELP2 EMD ENO1 EPRS1 ERH ERLIN2 ERP44 EWSR1 EXOSC10 EXOSC2 EXOSC4 EXOSC5 EXOSC6 EXOSC7 EXOSC8 EXOSC9 EZR FAF2 FAM50A FARSA FARSB FASN FAU FBL FBXO21 FBXO22 FBXO3 FKBP3 FKBP4 FLNA FLNB FN3KRP FNTA FOXK1 FTO FUBP1 FUS FXR1 G3BP1 G3BP2 G6PD GALK1 GANAB GAPDH GART GATD3 GCAT GCDH GFPT1 GGCT GIGYF2 GLDC GLO1 GLRX3 GLUD1 GLUL GMDS GMPS GNB1L GNB2 GNL3 GOLGA4 GPATCH4 GPI GPX1 GPX4 GRB2 GRHPR GRPEL1 GRSF1 GRWD1 GSR GSTM2 GSTM3 GTF2I GTF3C1 GTF3C3 GTF3C4 GTF3C5 GTPBP4 H1-0 H1-10 H1-2 H2AC14 H3-3B H4C1 HADHA HAGH HAT1 HBA1 HCFC1 HDAC1 HDAC6 HDGF HDHD5 HDLBP HINT1 HK2 HMGB1 HMGB2 HMGCL HMGCS1 HNRNPA0 HNRNPA1 HNRNPA2B1 HNRNPA3 HNRNPAB HNRNPC HNRNPD HNRNPDL HNRNPF HNRNPH1 HNRNPH3 HNRNPK HNRNPL HNRNPM HNRNPU HNRNPUL1 HPRT1 HSD17B10 HSD17B12 HSD17B4 HSDL2 HSP90AA1 HSP90AB1 HSP90B1 HSPA14 HSPA1B HSPA4 HSPA4L HSPA5 HSPA8 HSPA9 HSPBP1 HSPD1 HSPE1 HSPH1 HTATSF1 HUWE1 HYPK IAH1 IARS1 IBA57 IDH3B IGF2BP1 IGF2BP3 ILF2 ILF3 ILKAP IMMT IMPDH2 IPO5 IPO7 IQGAP1 IRS4 ISOC1 ISOC2 ISYNA1 ITPA IVNS1ABP JUP KARS1 KAT8 KCTD12 KHDRBS1 KHSRP KIF2A KIF2C KIF5B KPNA1 KPNA2 KPNA3 KPNB1 KPRP KRI1 LANCL1 LANCL2 LARP1 LARS1 LDHA LDHB LIN7C LRPPRC LRRC47 LRRC59 LRRFIP1 LSM12 LUC7L2 LUC7L3 LYPLA2 MAD2L1 MAGED2 MAP1B MAP2K3 MAP4 MAP7D1 MAPK1 MAPK14 MAPRE1 MARCKS MARCKSL1 MAT2A MAT2B MATR3 MAZ MCCC2 MCM2 MCM3 MCM4 MCM5 MCM6 MCM7 MCMBP MCTS1 MDH1 MDH2 MEPCE METTL2B MIF MOV10 MPP2 MRE11 MRPL12 MRPL39 MRPS16 MRPS22 MRPS25 MRPS26 MRPS27 MRPS31 MRPS34 MRPS6 MRTO4 MSH2 MSH6 MSN MT-CO2 MTAP MTHFD1 MTHFD2 MTPN MTREX MVB12A MYBBP1A MYH10 MYH9 MYL1 MYL12A MYL6 MYLK NAA10 NAA15 NAA50 NACA NAE1 NAP1L4 NARS1 NASP NCAPD2 NCBP2 NCKAP1 NDUFA8 NDUFAB1 NDUFS1 NDUFS2 NDUFS3 NEK9 NIT1 NME1 NME1-NME2 NOLC1 NONO NOSIP NPEPPS NPM1 NSUN2 NTMT1 NTPCR NUBP2 NUCLEOLIN NUDC NUDT11 NUDT16L1 NUDT21 NUDT5 NUP155 OAT OGT OLA1 OPA1 OSGEP OTUB1 OXSR1 P4HB PA2G4 PAAF1 PABPC1 PABPC4 PAICS PALLD PANK4 PARK7 PARP1 PBDC1 PCBP1 PCBP2 PCMT1 PCNA PDCD2L PDCD6 PDCD6IP PDHA1 PDHB PDIA3 PDIA6 PEBP1 PEDS1-UBE2V1 PEF1 PELO PES1 PFAS PFDN1 PFDN2 PFDN5 PFDN6 PFKL PFKM PFN1 PFN2 PGAM1 PGK1 PGP PGRMC1 PHAX PHB1 PHB2 PHF5A PHF6 PHF8 PHGDH PIH1D1 PITPNB PKM PLEC PLS3 PM20D2 PMPCA PMPCB PNPO POLDIP2 POLR1C POP1 PPA1 PPA2 PPAN-P2RY11 PPAT PPIA PPIB PPIL1 PPM1F PPP1CA PPP1CB PPP2CB PPP2R1A PPP2R2A PPP4C PPP5C PPP6C PRDX1 PRDX2 PRDX3 PRDX4 PRDX5 PRDX6 PRKAG1 PRKCSH PRKDC PRMT1 PRMT5 PRPF19 PRPF38B PRPF8 PRPS1 PRPS2 PRPSAP1 PRPSAP2 PRRC2C PSMA1 PSMA2 PSMA3 PSMA4 PSMA5 PSMA6 PSMA7 PSMB1 PSMB2 PSMB4 PSMB5 PSMB6 PSMB7 PSMC2 PSMC3 PSMC4 PSMC5 PSMC6 PSMD1 PSMD10 PSMD11 PSMD12 PSMD13 PSMD14 PSMD2 PSMD3 PSMD6 PSMD7 PSME2 PSME3 PSME3IP1 PSPC1 PTBP1 PTER PTGES3 PTMA PWP1 PYCR1 PYCR2 PYCR3 PYGL RAB1B RACK1 RAD50 RAD9A RAN RANBP1 RANGAP1 RARS1 RBBP4 RBBP7 RBM14 RBM17 RBM25 RBM26 RBM39 RBM8A RBX1 RCC1 RCC2 RCN2 RECQL REPIN1 RFC1 RFC2 RFC3 RFC4 RFC5 RNF40 RPA1 RPA2 RPA3 RPAP3 RPIA RPL10 RPL10A RPL11 RPL12 RPL13 RPL13A RPL14 RPL15 RPL17 RPL18 RPL18A RPL19 RPL21 RPL22 RPL23 RPL23A RPL24 RPL26 RPL26L1 RPL27 RPL27A RPL28 RPL29 RPL3 RPL30 RPL31 RPL32 RPL34 RPL35 RPL35A RPL36 RPL36A RPL36AL RPL37 RPL37A RPL38 RPL3L RPL4 RPL5 RPL6 RPL7 RPL7A RPL8 RPL9 RPLP0 RPLP1 RPLP2 RPN1 RPP30 RPS10 RPS11 RPS12 RPS13 RPS14 RPS15 RPS15A RPS16 RPS17 RPS18 RPS19 RPS2 RPS20 RPS21 RPS23 RPS24 RPS25 RPS26 RPS27 RPS27A RPS27L RPS28 RPS29 RPS3 RPS3A RPS4X RPS5 RPS6 RPS7 RPS8 RPS9 RPSA RRBP1 RRM1 RRM2 RRP15 RRP1B RSL1D1 RTCB RTRAF RTTN RUVBL1 RUVBL2 S100A10 S100A8 SAMHD1 SART3 SDHA SDHB SEC13 SEC23A SEC23B SEC24C SEC61A1 SEC61B SEH1L SERBP1 SERPINB6 SERPINH1 SET SF3A1 SF3A2 SF3A3 SF3B1 SF3B2 SF3B3 SF3B5 SFN SFPQ SH3GL1 SHMT1 SHMT2 SIRT1 SIRT5 SKIC8 SKP1 SLC16A1 SLC25A1 SLC25A13 SLC25A22 SLC25A3 SLC25A5 SLC25A6 SLC3A2 SLC4A1AP SLIRP SMAP1 SMC1A SMC2 SMC3 SMC4 SMCHD1 SMU1 SND1 SNRNP200 SNRNP40 SNRNP70 SNRPA SNRPA1 SNRPB2 SNRPD1 SNRPD2 SNRPE SNRPF SNRPG SNRPN SNW1 SNX2 SNX5 SOD1 SPC24 SPTAN1 SRM SRP14 SRP54 SRP68 SRP72 SRP9 SRPK1 SRRM2 SRSF1 SRSF2 SRSF3 SRSF4 SRSF5 SRSF6 SRSF7 SSB SSBP1 SSR4 ST13 STAU1 STIP1 STK39 STMN1 STOML2 STRAP STT3A STUB1 SUCLG2 SUGT1 SYNCRIP TAF15 TAGLN2 TARDBP TARS1 TARS2 TCERG1 TCOF1 TCP1 TECR TFRC THOC3 THRAP3 TIGAR TIMM13 TIMM50 TIPRL TKT TLN1 TMA16 TMA7 TMLHE TMPO TMSB10 TNPO1 TOMM20 TOPBP1 TP53 TP53BP1 TPI1 TPR TRA2B TRAP1 TRIM28 TRMT10C TRMT112 TRMT1L TSG101 TSLIG3A TSLIG3B TSNAX TUBA1B TUBA1C TUBB TUBB2A TUBB3 TUBB4B TUFM TXLNA TXLNG TXN TXNDC5 U2AF1 U2AF2 U2SURP UBA1 UBA6 UBAP2L UBE2I UBE2L3 UBE2N UBE2S UCHL1 UEVLD UMPS UPF1 UQCRC2 USP5 VAPB VBP1 VCP VDAC2 VIM VPS28 VPS35 VPS37B VPS37C WARS1 WDR12 WDR26 WDR45B WDR77 XPO1 XRCC5 XRCC6 XRN2 YARS1 YBX1 YBX3 YRDC YTHDF2 YTHDF3 YWHAB YWHAE YWHAG YWHAH YWHAQ YWHAZ YY1 ZC3H6 ZC3HAV1 ZC3HAV1L ZNF207 ZNF624 ZNF768 ZRANB2
